Paper: PMC12035177
Gene lists read by software from the paper's tables and supplementary files (Rummagene). Names were converted to human gene symbols, whatever the organism studied; row order is not kept.

Column: sj-pdf-5-imr-10.1177_03000605251331250.pdf-0-TTLL12
Genes (45): LUM, BCR, TMX2, PLS3, GSPT1, SH3BGRL, GYG1, ACTR3, MYC, SERPINA9, DNAJA3, COL1A2, TAS1R1, FAT1, IGFBP7, PLTP, VEZF1, GNPDA1, CALD1, GTPBP3, CPNE3, RAPGEF6, OAT, GPNMB, KLF10, HIF1A, CNPY3, MS4A4A, GJA1, ADD3, BIRC2, ERP29, SRM, MAT2A, ITGAV, SRPK1, B3GALT6, MAN2A2, ALDH2, PPFIA1, PNP, TRIM28, NR3C1, KAT2A, PHTF2

Column: sj-pdf-5-imr-10.1177_03000605251331250.pdf-1-IDS
Genes (49): RRP9, TNFRSF11B, IL7R, NAT9, CPT1A, DYNLT3, BCL6, CSTA, BCAT2, NOLC1, RCAN2, CLOCK, SMAD5, ANOS1, MME, HS2ST1, PRPSAP2, MMP9, PPRC1, PDPN, STS, TOM1L1, TOX, EDNRA, LTBP2, VNN2, CYP27A1, COX7A1, THOC1, SNX7, LY75, JADE3, ADAM12, FANCG, AK2, FBN1, PARVB, STK17A, LMO2, PLOD2, PLCL1, ARID3A, BAK1, KLHL21, F12, MPST, GUCY1B1, DVL1, KIF13B

Column: sj-pdf-5-imr-10.1177_03000605251331250.pdf-2-CST1
Genes (49): PDLIM3, SLC1A5, IL18, SNAP23, ATXN7L3B, EIF2B4, MFAP4, FRAT2, SP3, TFEC, IGFBP3, TRIM27, CPNE1, PCBP4, TADA2A, NIPA2, MFHAS1, PDCD11, IFRD2, LAIR2, XIAP, ASAP2, SERINC5, KDM3A, RARRES2, TMEM47, ATP2B1, APBA2, DYRK1A, MMACHC, CSF2RA, LRRN3, CDH11, SWAP70, ROBO1, TUBB4A, B4GALT3, FASN, CREB3L2, FAP, RBFOX2, ALG3, BIRC3, EXOSC7, CRY1, PSMB5, SPINK2, CSRP2, SULF1

Column: sj-pdf-5-imr-10.1177_03000605251331250.pdf-3-CCNE1
Genes (49): CLPTM1L, C1QA, LRP12, UCKL1, ASB13, PLEKHF2, COA7, MLST8, PLAC1, MYBBP1A, DHX33, BNIP3L, STRN4, NEK6, MSTO1, MACIR, TBL1XR1, ATP13A2, ELL3, LRFN4, DNAJB11, MREG, AVEN, TMEM177, LXN, RABL6, AEN, GRWD1, C3, KCTD5, UBQLN2, MRPL2, CERS2, LIMD1, SLC12A8, SLC17A9, ATP8B2, SCAMP2, EPS15, PMEPA1, TCIM, COXFA4L3, DHRS11, IPO4, RSAD1, UQCC1, MAGEH1, PIGS, LEMD3

Column: sj-pdf-5-imr-10.1177_03000605251331250.pdf-4-LINC00467
Genes (41): ZMYND19, TMEM200A, TMEM71, ZNF598, EBF1, C3orf80, FNDC1, PRR12, HECW2, UBL7, FRMD6, ZNF565, TBC1D14, IL22RA2, ZNRF2, CMSS1, CHCHD4, CCDC80, CTHRC1, CCDC71L, SHISA2, TMT1B, ANKRD13B, SLC38A5, PNMA6A, SELENOM, GNG8, GXYLT2, ZNF275, IL40, ANKRD50, PAG1, FBRSL1, C1QC, NHS, KLHL5, RNF145, SAMTOR, ZPBP2, ARRDC4, TUSC1
